Gene lists read by software from the paper's tables and supplementary files (Rummagene). Names were converted to human gene symbols, whatever the organism studied; row order is not kept.

Genes (32): ABCA10, ADAMTS13, ALDH1A2, APOE, ARHGEF10L, ATF7IP2, ATP10B, CMYA5, COMMD10, DHX37, FHAD1, GALNT2, GRWD1, HPD, HSPG2, KNTC1, LOXHD1, LPL, MYH11, OR10H3, PCSK5, PPARGC1B, RD3, RPGRIP1L, RSPH4A, RSRP1, SETD1B, TAF1A, TLCD2, TSPOAP1, UNC13D, ZNF443
Column: 13104_2022_6081_MOESM2_ESM.docx-2-Gene
Caption: an age at diagnosis of breast cancer of less than 50 years (Additional file **2**)  Additional file 2: Table S1. Details of the cancer in affected relatives of the breast cancer index patient in each family. Table S2. The health status and the number of family members who provided biospecimens for genotyping. Table S3. A description of top LOD scores of family 1. Table S4. A description of top LOD scores of family 2. Table S5. A description of top LOD scores of family 3. Table S6. A description of top LOD scores of family 4

Genes (8): CAMK4, CSNK2A3, GALNT18, LINGO2, PCSK5, PPFIBP2, STIM1, TRPM3
Column: 13104_2022_6081_MOESM2_ESM.docx-4-Gene

Genes (18): ANXA3, ATP6V1B1, CES1, DNAH1, GOLGA3, GPR75, GRM1, LRP1B, MON1A, NES, RLN1, SLMAP, SYCE1L, TFCP2L1, TGM4, TLL2, TRANK1, ZDHHC3
Column: 13104_2022_6081_MOESM2_ESM.docx-5-Gene

Paper: PMC9164366
